Gene lists read by software from the paper's tables and supplementary files (Rummagene). Names were converted to human gene symbols, whatever the organism studied; row order is not kept.

Genes (5): KCTD12 PSD3 SH3KBP1 TES TP53BP1
Column: v1.xml-Table_1-Prey

Paper: PMC3495168
